Paper: PMC5392271
Source: Rummagene, which extracts columns of genes from supplementary tables. Genes are given as human symbols even where the study used another organism, and not in the table's order.

Column: oncotarget-08-17586-s002.docx-0-Gene
Caption: cases and 287,591 controls. Statistics for effect heterogeneity (Phet and I2) are included in **Supplementary Table 4**
Genes (17): AGR3, ARNT, ATM, CASP8, CCND1, CDK10, CDKAL1, FTO, MC1R, MX2, MYH7B, OCA2, PIGU, PLA2G6, SLC45A2, STN1, TYR

Column: oncotarget-08-17586.nxml--Gene
Caption: Stage 1 consisted of 4,84**2**  Loci reaching genome-wide significance in melanoma GWASPMC1RSLC45A2RALY-ASIPMTAPIRF4-[]--EXOC2TERTTYRMX2BASP1---[]**
Genes (7): MC1R, MTAP, MX2, OCA2, SLC45A2, TERT, TYR
